Paper: PMC8642678
Gene lists read by software from the paper's tables and supplementary files (Rummagene). Names were converted to human gene symbols, whatever the organism studied; row order is not kept.

Column: JCMM-25-10869-s001.docx-1-Gene
Caption: group of isolated adipose‐derived stem cells (ADSCs). 24 Primer sequences are listed in Table **S1**  Table S1‐S2  Click here for additional data file
Genes (7): ACAN, BGLAP, FABP4, LPL, PPARG, RUNX2, SOX9
